Paper: PMC8691416
Source: Rummagene, which extracts columns of genes from supplementary tables. Genes are given as human symbols even where the study used another organism, and not in the table's order.

Column: v1.xml-Table_3-Target_pathway
Genes (5): ALK, BRAF, EGFR, ERBB2, JAK2
